Paper: PMC7187454
Source: Rummagene, which extracts columns of genes from supplementary tables. Genes are given as human symbols even where the study used another organism, and not in the table's order.

Column: FSB2-34-5317-s002.xlsx-2_primer_sequences-Supplementary_Table_S2_Primer_sequences_used_for_cloning_into_luciferase_enhancer_constructs
Caption: general transcription factors such as SP1 and the ETS family of transcription factors (Table **S7**)  Click here for additional data file
Genes (5): ASPSCR1, LRP5, MYEOV, TLE3, WWP2
